Paper: PMC8641352
Gene lists read by software from the paper's tables and supplementary files (Rummagene). Names were converted to human gene symbols, whatever the organism studied; row order is not kept.

Column: tpmd200617.SD1.docx-0-Gene
Genes (5): TLR2, TLR4, TIRAP, TLR1, MBL2

Column: tpmd200617.nxml--SNP
Genes (6): MBL2, TLR4, TLR1, TLR9, TLR2, TIRAP
